Paper: PMC6079029
Source: Rummagene, which extracts columns of genes from supplementary tables. Genes are given as human symbols even where the study used another organism, and not in the table's order.

Column: 41467_2018_5452_MOESM8_ESM.xlsx-Supplementary_Data_5-Directed_associations_directly_tested_for_a_cis-mediated_effect; 41467_2018_5452_MOESM11_ESM.xlsx-Supplementary_Data_8-Gene_name_index
Caption: × 10−8 and Nucleic Acid Binding (Fisher’s P = 2.8 × 10−5, Supplementary Data **6**)  Supplementary Data 5
Genes (49): ACAT1, BAZ2B, BCL2A1, BICRA, CREB5, DBNDD1, EIF5A, FKBP1A, GPS2, HHEX, IKZF1, KANSL1, KLF11, KLF2, LGALS9C, LRRC37A, MNDA, MTPAP, NAMPT, NEK6, NFKB1, NKX3-1, NLRC5, NOTCH2, PABPC1, PARP2, PLAGL1, PRORP, PWP1, RABL2B, RESF1, SAMD3, SENP6, SENP7, SLC2A3, SLC45A4, SMOX, SNRNP25, SOD2, SP110, TAF15, TOX, TRPS1, ZBTB40, ZCCHC14, ZNF180, ZNF276, ZNF439, ZNF75A

Column: 41467_2018_5452_MOESM8_ESM.xlsx-Supplementary_Data_5-Unnamed_1; 41467_2018_5452_MOESM11_ESM.xlsx-Supplementary_Data_8-Gene_name_target
Caption: × 10−8 and Nucleic Acid Binding (Fisher’s P = 2.8 × 10−5, Supplementary Data **6**)  Supplementary Data 5
Genes (137): AACS, ACSL1, AIG1, AIRE, AMD1, AMPD2, BTN2A2, BTN3A1, BTN3A3, CA4, CAMKK2, CARMIL3, CASP2, CD82, CDKN1C, CERCAM, CERS2, CHI3L1, CKAP4, CKB, CLEC4E, COL9A2, COLQ, CTDSP2, CXCL8, CYFIP2, CYP4F3, DGKD, DOK4, DYSF, EIF5AL1, EXTL3, FAM153A, FAM177B, FKBP1C, FKBP8, GHRL, GPX3, GYPC, H1-2, HGD, HLA-F, HM13, HRH2, IDI1, IER3, IQCE, ITGB4, ITGB7, JAK3, KIAA0319, KIAA0319L, KREMEN1, LDHD, LRRC37A3, MANSC1, MAP1LC3B2, MAP4K2, MAPKAPK3, MCEMP1, MFSD12, MICAL2, MPZL1, MS4A7, MYBPH, MYL4, NBPF8, NECTIN1, NEURL1, NLRC4, NLRX1, OAZ2, OGDH, OPLAH, P2RX1, PABPC3, PGLYRP1, PI3, PITPNM1, PKN1, PMP22, PNKD, PNPLA1, POP1, PPIF, PRAM1, PRRG4, PTGS1, PYGL, RAB37, RABL2A, RGL4, RILPL1, SCARF1, SH2D3C, SIRT6, SLC25A44, SLPI, SRPK1, SSBP2, TDP2, TGM3, TMEM38A, TNFRSF9, TPPP3, TTC9, TTLL4, UBA52, USP6, VAV1, VMO1, ZBTB47, ZIK1, ZNF107, ZNF134, ZNF135, ZNF154, ZNF211, ZNF230, ZNF256, ZNF274, ZNF304, ZNF329, ZNF418, ZNF419, ZNF486, ZNF547, ZNF551, ZNF577, ZNF626, ZNF671, ZNF737, ZNF773, ZNF814, ZNF835, ZNF875, ZSCAN18

Column: 41467_2018_5452_MOESM10_ESM.xlsx-Supplementary_Data_7-Known_target_genes_for_several_of_the_identified_index_genes
Caption: expression, we tested for an association of each of 6600 GIs with all of 10,7**8**  Supplementary Data 7
Genes (5): CREB5, IKZF1, NFKB1, NKX3-1, PLAGL1

Column: 41467_2018_5452_MOESM10_ESM.xlsx-Supplementary_Data_7-Unnamed_1
Caption: expression, we tested for an association of each of 6600 GIs with all of 10,7**8**  Supplementary Data 7
Genes (38): ABHD2, ARID3A, ARRDC2, ATF6, CBX4, CBX8, CD14, CDC42EP2, CHI3L1, CORO1B, EXTL3, GLRX, GPX3, GRAMD1A, HM13, HMG20B, LAT2, LITAF, LRG1, LTA, LTBR, MAP4K2, MAPKAPK3, MEGF9, MYBPH, PITPNM1, RAB37, SCYL1, SLC37A3, SQSTM1, SSTR3, SYNGR2, TCF20, THEMIS2, TMC6, TTLL4, ZNF438, ZNF710

Column: 41467_2018_5452_MOESM7_ESM.xlsx-Supplementary_Data_4-Cis-eQTLs_for_index_genes_which_show_trans-effects_in_our_data
Caption: and outcome lead to low statistical power to detect mediated effects21. Nevertheless, we found 10**5**  Supplementary Data 4
Genes (19): ACAT1, BAZ2B, CREB5, IKZF1, KANSL1, LRRC37A, NLRC5, PLAGL1, PRORP, PWP1, SAMD3, SENP6, SENP7, SLC45A4, SMOX, SP110, TAF15, ZNF439, ZNF75A

Column: 41467_2018_5452_MOESM6_ESM.xlsx-Supplementary_Data_3-Directed_associations_without_correcting_for_LD_and_pleiotropy
Caption: least one nearby lead SNP that influenced its expression (Wald P < 6 × 10−**4**)  Supplementary Data 3
Genes (133): ABTB3, ACAP1, ACAT1, ADORA2B, ARHGAP27, ASB8, BAZ2B, BCL2A1, BICRA, CBS, CENPV, CETP, COG4, COPZ1, CREB5, CYP27A1, DARS1, DBNDD1, DCAKD, EIF5A, ENDOG, ERN1, EXOSC6, FAM177A1, FKBP1A, GBA1, GGNBP2, GPR84, GPS2, GPT2, HHEX, HIC1, IKZF1, IQGAP1, KANSL1, KDM4B, KLF11, KLF2, LGALS9C, LRRC37A, LTBR, MAPK3, MAT2A, MC1R, MCM6, MEFV, MEI1, MNDA, MTPAP, NAMPT, NCOR1, NEK6, NEURL4, NFKB1, NFKBIA, NKX3-1, NLRC5, NLRP6, NMT1, NOTCH2, NPIPA7, NPIPB11, NXPE3, PABPC1, PAQR6, PARP2, PEX12, PHF23, PIGL, PKN3, PKNOX1, PLAGL1, PLEKHM1, PMM1, POLR2J2, POLR3K, PPP2R3C, PRDM4, PRORP, PWP1, RABL2B, RASA4B, RESF1, SAMD3, SENP6, SENP7, SEPHS2, SF3B3, SHMT1, SIRT3, SLC2A3, SLC45A4, SLFN12L, SMOX, SNRNP25, SOD2, SP110, SPDYE2, SPDYE2B, ST3GAL2, TAF15, TBC1D10B, TBC1D13, TBX6, TEF, THOP1, TMEM79, TOP3A, TOX, TRPS1, TTC19, TUBB2A, TUBB3, U2AF1, VAC14, VPS35, WWP2, ZBTB40, ZCCHC14, ZFP82, ZNF100, ZNF132, ZNF180, ZNF276, ZNF439, ZNF446, ZNF502, ZNF554, ZNF584, ZNF587B, ZNF641, ZNF75A, ZNF875

Column: 41467_2018_5452_MOESM6_ESM.xlsx-Supplementary_Data_3-Unnamed_2
Caption: least one nearby lead SNP that influenced its expression (Wald P < 6 × 10−**4**)  Supplementary Data 3
Genes (265): AACS, ACSL1, AIG1, AIRE, ALOX12, AMD1, AMPD2, ANKRD9, AQP1, ARHGAP10, ARID3A, ATP6V1E2, AVIL, BAG6, BET1L, BPI, BRAT1, BTN2A2, BTN3A1, BTN3A3, C19orf38, CA4, CACNB4, CALM3, CAMKK2, CARMIL3, CARNS1, CASP2, CBX8, CD82, CDKN1C, CEACAM6, CEACAM8, CERCAM, CERS2, CHI3L1, CKAP4, CKB, CLDN5, CLEC4E, CLU, CMTM5, CNBP, COL9A2, COLQ, CTDSP1, CTDSP2, CTDSPL, CTSZ, CTTN, CUX2, CXCL8, CYFIP2, CYP4F3, DCTN4, DEFA1, DEFA1B, DEFA3, DEFA4, DGKD, DMTN, DNAJB9, DNASE1L3, DOK4, DPEP3, DUSP22, DUSP8, DYSF, ECSIT, EIF5AL1, ELANE, EMID1, EPHX1, ESAM, EXTL3, FAM153A, FAM177B, FBXL13, FKBP1C, FKBP8, FSTL1, GHRL, GNA12, GP6, GP9, GPR162, GPX3, GRN, GUCY1B1, GYG1, GYPC, H1-2, H3C10, HBM, HGD, HLA-A, HLA-B, HLA-F, HM13, HMG20B, HRH2, IDI1, IER3, IQCE, ITGB3, ITGB4, ITGB7, JAK3, KATNBL1, KCNH3, KEL, KIAA0319, KIAA0319L, KREMEN1, LDHD, LILRA4, LRRC37A3, LTBP1, LTBR, LTF, LYL1, MANSC1, MAP1LC3B2, MAP4K2, MAPKAPK3, MARCHF2, MCEMP1, MED6, MFSD12, MICAL2, MMRN1, MPIG6B, MPP2, MPZL1, MS4A7, MYBPH, MYL4, MYL9, NBPF8, NECTIN1, NEK3, NEURL1, NFKB2, NID1, NLRC4, NLRX1, NOTCH4, NPIPB6, NPRL3, NT5M, OAZ2, OGDH, OLFM4, OPLAH, P2RX1, PABPC3, PACSIN1, PALD1, PARVB, PEAR1, PF4, PGLYRP1, PI3, PITPNM1, PKD1, PKN1, PMP22, PNKD, PNPLA1, POLL, POP1, PPBP, PPIF, PPM1J, PRAM1, PRRG4, PTGS1, PTPRS, PYGL, RAB37, RABL2A, RAPGEF2, RELB, REV1, RGL4, RGS19, RHOQ, RILP, RILPL1, RPH3A, SCAMP5, SCARF1, SEC13, SELP, SERPINF1, SH2D3C, SIGLEC7, SIRT6, SLC12A3, SLC25A44, SLPI, SP2, SPARC, SPDYE1, SPOCD1, SPSB1, SQSTM1, SRPK1, SSBP2, ST6GALNAC4, TBL1XR1, TDP2, TGM3, TMEM38A, TNFRSF21, TNFRSF9, TPD52L2, TPPP3, TRERF1, TSPAN9, TTC9, TTLL4, TUBB3, UBA52, UBXN6, USP46, USP6, VAV1, VMO1, VWCE, YKT6, ZBTB47, ZIK1, ZNF107, ZNF134, ZNF135, ZNF154, ZNF211, ZNF222, ZNF230, ZNF256, ZNF274, ZNF304, ZNF329, ZNF417, ZNF418, ZNF419, ZNF486, ZNF543, ZNF547, ZNF549, ZNF551, ZNF577, ZNF626, ZNF671, ZNF687, ZNF710, ZNF737, ZNF772, ZNF773, ZNF814, ZNF835, ZNF875, ZSCAN18, ZSCAN29
